Paper: PMC10602318
Source: Rummagene, which extracts columns of genes from supplementary tables. Genes are given as human symbols even where the study used another organism, and not in the table's order.

Column: pbio.3002354.s019.xlsx-HMT_correlations-Unnamed_0; pbio.3002354.s019.xlsx-HMT_FDRs-Unnamed_0; pbio.3002354.s020.xlsx-PEMT_pantissue_correlations-Unnamed_0
Caption: regulator whose activity most strongly correlated with total HMT expression in a pan-cancer analysis (**S6 Table**)  HMT correlations to transcription factor activity in TCGA.(XLSX)  Click here for additional data file
Genes (354): KLF4, HOXA1, NFE2L2, ELF3, RARB, NFIL3, ETV4, CREM, CDX1, KDM5B, ZNF639, JUND, XBP1, PKNOX1, ARNT, NANOG, PAX8, MYC, POU1F1, PCGF2, MEIS1, AHR, NFIA, SOX10, PGR, TERF2, ZBED1, GRHL2, BATF, BMAL1, FOXO3, STAT2, NFE2, POU2F1, CREB3L1, E2F1, RELA, MECP2, CREB5, MEF2B, PROX1, CEBPZ, IKZF1, ZNF766, SREBF2, MEIS2, NR3C1, NRF1, TWIST1, SMAD1, KLF5, E2F7, LEF1, SRF, NKX3-1, ZNF217, FOXK2, TP63, PRDM14, IRF1, CEBPE, TFAP4, MAFK, HOXA10, DUX4, HES1, FOXK1, RARG, IRF2, STAT4, ZHX2, ATF4, SNAPC4, SMAD4, FOXP2, WT1, TCF7, JUNB, BACH2, PIN1, NCOA1, ZNF274, ZEB2, MBD1, E2F3, PAX6, SREBF1, RELB, HNF1A, CDX2, NFATC2, FOXP3, MYCN, PITX1, ZC3H8, NCOA2, ARID3A, CTCF, USF2, ZNF584, POU2F2, TERF1, CEBPG, SP3, TFAP2C, NFYC, SETDB1, SIX5, MITF, EGR2, ZNF318, RUNX3, NR2F2, LYL1, KLF6, RBPJ, MBD2, ZNF740, GFI1B, ATF3, HBP1, MBD4, HIC1, VDR, NME2, ZNF197, KLF13, CREB1, ATF2, POU4F2, ZNF83, GATA3, NR4A1, HHEX, SOX2, CEBPD, TWIST2, FOXJ2, NFKB2, KLF1, EOMES, KMT2B, ZHX1, HOXB7, FOSL1, ELK1, YBX1, GLYR1, FOXO4, DNMT1, REL, HMGA1, TEAD4, ESR1, NFATC1, HIF1A, TBP, ZNF592, FOXL2, RXRB, NR5A1, CXXC4, NR0B1, NR2F6, MAFF, CBX2, STAT5A, RXRA, HOXB13, E2F4, ZBTB11, FOS, TEAD2, MAF, RUNX2, MYOD1, SNAI1, HNF1B, RFX5, NFYB, KLF2, KLF9, SOX6, MYBL2, ZBTB16, NFE2L1, NR5A2, ZNF207, IRF3, OTX2, TP73, HOXC11, USF1, STAT1, CTCFL, IRF9, NR1H4, ZNF382, STAT3, NEUROD1, CLOCK, GATA2, ETS2, SPI1, TCF4, TCF3, ADNP, ZNF263, FOXA1, ZNF165, SNAI2, GLI2, ZNF175, MAFG, FOXP1, DDIT3, PPARA, MEF2A, TFCP2, E2F2, PPARD, ELF1, SMAD3, ETS1, GATA4, TCF12, TP53, TFAP2A, NR1I2, EBF1, GATA1, ZNF384, HINFP, CEBPB, ZBTB7A, ARID2, NR2F1, ZNF148, LHX2, CREB3, GLI3, MBD3, ASCL1, AR, TFDP1, ZNF143, ATF6, NFIC, SATB1, ZNF644, EGR1, RARA, IRF8, PRDM1, THAP1, FLI1, HNF4G, FOXO1, HNF4A, PAX3, STAT5B, ZNF750, ETV6, SOX11, TBX21, ELF5, BCL6, SIX2, MYNN, KMT2A, ESRRA, TCF7L2, GTF2B, ZZZ3, PITX2, PDX1, ZEB1, MNT, RUNX1, FOXM1, PAX5, ZKSCAN1, NFKB1, TAL1, PBX3, SMAD5, POU3F2, BHLHE40, GABPA, MXI1, EPAS1, FOSL2, SPDEF, E2F5, TEAD1, ZNF24, SP4, KLF3, ERG, MSC, E2F6, NR1H2, MAFB, REST, DEAF1, BACH1, HOXA9, ESR2, IRF7, MYB, RFX2, NR1H3, YY1, EHF, ZNF92, MEF2C, PPARG, SP1, CEBPA, NCOA3, RFX1, POU5F1, ONECUT1, NFYA, THAP11, BRF2, BCL11A, SOX9, TGIF2, SPIB, ATF7, HMGN3, MAZ, PBX2, NR2C2, ETV1, BHLHE22, STAT6, ZFX, GATA6, CUX1, SP2, JUN, ELK4, ATF1, FOXA2, GLI1, IRF4, HSF1, ZBTB33, MAX, HMBOX1, SOX13, ZNF589

Column: pbio.3002354.s019.xlsx-HMT_pancancer_correlations-Unnamed_0; pbio.3002354.s019.xlsx-NNMT_correlations-Unnamed_0; pbio.3002354.s019.xlsx-NNMT_FDRs-Unnamed_0; pbio.3002354.s019.xlsx-NNMT_pancancer_correlations-Unnamed_0; pbio.3002354.s020.xlsx-HMT_correlations-Unnamed_0; and 4 more
Genes (351): PITX2, SMAD4, HIC1, PBX3, E2F5, PGR, GATA1, SPIB, ATF7, FOXM1, VDR, PPARG, HOXA1, AR, FOXP1, BMAL1, PPARA, SREBF1, SPDEF, FOXO3, CTCFL, CREB5, NR2F6, NANOG, ZNF382, CBX2, NFIA, NFE2L1, SNAI1, TWIST1, STAT5A, CDX1, GTF2B, ZNF644, ZKSCAN1, ETS2, PAX8, ADNP, PRDM1, RUNX3, MAFK, HOXA10, POU2F1, MBD3, REL, NR1H4, ATF2, ZFX, IRF2, SOX2, ZEB1, ZHX1, ELK4, NR1H2, STAT5B, CEBPE, ZHX2, HSF1, TFCP2, POU2F2, JUND, ZNF584, JUN, FOSL2, FOXP3, MXI1, ESR2, TCF12, ZNF318, ATF3, MYB, IRF8, TAL1, FOSL1, GATA2, CUX1, NFATC2, TEAD4, RELB, HINFP, EHF, PCGF2, MECP2, KLF9, TGIF2, BHLHE40, SOX13, PAX6, MAX, CEBPZ, SMAD1, LYL1, SOX10, LEF1, NFATC1, E2F6, CREB3L1, FOXL2, IRF3, DUX4, CLOCK, ETS1, TERF2, ZBTB11, PKNOX1, EBF1, MNT, KLF1, NFIL3, NCOA2, BACH1, TFAP2A, DEAF1, ATF4, NR3C1, ZNF274, BCL6, ZNF24, STAT2, KLF13, NFIC, TBX21, SOX9, ESRRA, GATA3, POU5F1, ZEB2, HNF4G, PDX1, GATA4, HNF1B, HOXB13, PPARD, RELA, RUNX2, HNF1A, MYNN, CEBPB, ELK1, HOXB7, KLF4, BATF, PROX1, NR2C2, ZNF143, GLI1, NCOA1, RARG, HOXA9, MAFF, KLF6, HBP1, ZNF740, NFKB2, KLF5, ETV6, GABPA, ZNF217, TEAD1, FOS, NFYB, NFE2L2, BACH2, AHR, KLF2, NME2, SP1, USF2, TP73, ZNF263, ONECUT1, TCF4, CDX2, DNMT1, NFKB1, FLI1, NKX3-1, STAT3, ETV1, TERF1, HNF4A, JUNB, ZNF197, MEIS2, FOXJ2, GFI1B, ELF5, TCF3, SIX5, NFYC, YBX1, GLYR1, EGR1, MAF, ZBTB33, STAT6, FOXK2, ZNF175, CEBPA, ATF1, NCOA3, STAT4, YY1, FOXP2, PBX2, GLI2, RARA, MEF2A, NR1I2, EOMES, HMGN3, PAX3, CREB1, PITX1, MAZ, ZBTB7A, LHX2, SIX2, MEF2B, SPI1, ASCL1, PIN1, ZNF750, FOXO1, FOXO4, MSC, MBD1, SNAI2, SMAD5, HMBOX1, SOX11, MEIS1, ZNF148, NR2F2, IRF4, NR1H3, RARB, MYC, GLI3, RFX5, MEF2C, BRF2, POU1F1, FOXA1, CREB3, ARID2, RXRA, SP2, HES1, CEBPG, SOX6, ELF3, STAT1, THAP11, SREBF2, ZNF589, E2F1, ZNF766, SMAD3, MAFB, TCF7, HHEX, SP4, ZNF384, IRF1, GRHL2, HOXC11, CEBPD, E2F7, SRF, HMGA1, MAFG, TFAP4, SATB1, E2F3, ZC3H8, KLF3, ELF1, KDM5B, SNAPC4, TFAP2C, MYBL2, NR5A1, IKZF1, NR5A2, ZBTB16, E2F2, ZBED1, ATF6, BCL11A, NR2F1, CTCF, NR4A1, TCF7L2, ESR1, ZNF639, TP53, ZNF83, FOXA2, IRF7, FOXK1, DDIT3, ZNF92, RFX2, RBPJ, TFDP1, NFYA, SP3, MITF, ARNT, RUNX1, NR0B1, ARID3A, USF1, RFX1, ZNF165, POU4F2, PAX5, MBD2, GATA6, EPAS1, NFE2, CXXC4, XBP1, POU3F2, IRF9, OTX2, CREM, EGR2, RXRB, NEUROD1, PRDM14, TP63, HIF1A, TBP, ERG, TEAD2, E2F4, REST, MBD4, TWIST2, ZNF592, ZNF207, BHLHE22, ETV4, MYOD1, NRF1, THAP1, WT1, MYCN, ZZZ3

Column: pbio.3002354.s022.xlsx-Human_Protein_Atlas_locations-HGNC_gene_symbol; pbio.3002354.s022.xlsx-Human_Protein_Atlas_locations-ensembl_gene_id
Caption: the enzymes required for transsulphuration and glutathione synthesis are annotated as having nuclear localisation (**S9 Table**)  Subcellular localisations of transsulphuration and glutathione synthesis genes.(XLSX)  Click here for additional data file
Genes (6): GCLC, GSS, GCLM, CTH, CBS, AHCY

Column: pbio.3002354.s014.xlsx-HMTs-ensembl_gene_id; pbio.3002354.s014.xlsx-HMTs-hgnc_symbol; pbio.3002354.s014.xlsx-M_musculus_HMTs-Human_Gene_stable_ID; pbio.3002354.s014.xlsx-M_musculus_HMTs-Human_Gene_name; pbio.3002354.s014.xlsx-R_norvegicus_HMTs-Human_GeneSymbol
Caption: of HMTs in the same cell line. We curated a list of 38 HMTs (**S1 Table**)  Methyltransferase gene sets used in this study.(XLSX)  Click here for additional data file
Genes (38): PRDM8, PRDM16, KMT5A, KMT5B, SMYD5, SETDB2, KMT2C, SMYD2, SUV39H1, NSD3, SETD7, MECOM, NSD2, PRDM9, PRDM7, KMT2A, SMYD3, SETD6, PRDM13, SMYD1, EZH2, NSD1, SETD2, KMT2D, SETD4, SETD1A, KMT5C, SETDB1, EZH1, SETMAR, SETD1B, PRDM2, EHMT2, KMT2B, ASH1L, EHMT1, SUV39H2, DOT1L

Column: pbio.3002354.s014.xlsx-other_MTs-ensembl_gene_id; pbio.3002354.s014.xlsx-other_MTs-hgnc_symbol
Caption: of HMTs in the same cell line. We curated a list of 38 HMTs (**S1 Table**)  Methyltransferase gene sets used in this study.(XLSX)  Click here for additional data file
Genes (62): TYW3, TRDMT1, METTL1, TRMT1, TRMT2A, THUMPD3, TRMT61A, DNMT3B, CMTR1, TRMT10B, ELP3, TRMT112, FBLL1, RSAD1, TGS1, TRMT2B, TRMT11, METTL14, PRMT3, THUMPD2, CDK5RAP1, PRMT2, FTSJ1, TRMT10C, FBL, RNMT, NSUN5, FTSJ3, ALKBH8, TRMT1L, TRMT5, PRMT6, DIMT1, NSUN6, TRMT61B, HENMT1, DNMT1, TYW2, CDKAL1, METTL4, TFB2M, PRMT7, PRMT5, NSUN2, NSUN3, NSUN4, MRM1, PRMT8, TFB1M, MEPCE, EMG1, PRMT1, DNMT3A, METTL3, TRMT10A, NSUN7, CMTR2, PRMT9, TARBP1, BCDIN3D, TRMT44, SPOUT1
